Paper: PMC8709282
Gene lists read by software from the paper's tables and supplementary files (Rummagene). Names were converted to human gene symbols, whatever the organism studied; row order is not kept.

Column: pharmaceutics-13-02117.nxml--Gene_Name
Caption: propose in this paper uses drug–gene interaction data from DrugBank versions 5.0.9 and 5.1.8. **Table 2**  Examples of drug–gene interactions listed in DrugBankPLGOPRK1CHRNB2ADRA1BEGLN1GAD1PDE6GERBB2SMN2HTR1FDRD2KCNJ4ANXA1PPARGIGF2RCSF3RSERPINC1RDH13CYSLTR1TNFSF13BHRH1DNMT1HTR2A
Genes (23): ADRA1B, ANXA1, CHRNB2, CSF3R, CYSLTR1, DNMT1, DRD2, EGLN1, ERBB2, GAD1, HRH1, HTR1F, HTR2A, IGF2R, KCNJ4, OPRK1, PDE6G, PLG, PPARG, RDH13, SERPINC1, SMN2, TNFSF13B
